Paper: PMC2709934
Source: Rummagene, which extracts columns of genes from supplementary tables. Genes are given as human symbols even where the study used another organism, and not in the table's order.

Column: CG-10-231.nxml--Gene
Caption: **2**  Genes Involved in Melanoma Progression Identified by Gene Expression ProfilingUpregulatedBIRC5BUBCDK2CHEK1CCNA2 (cyclin A)MAGEA1MAGEA2DownregulatedMAP4CDKN2A/p16CDKN1B/p27SFNFGFR3
Genes (8): MAP4, MAGEA2, CHEK1, SFN, CDK2, FGFR3, BIRC5, MAGEA1
